Paper: PMC11334309
Source: Rummagene, which extracts columns of genes from supplementary tables. Genes are given as human symbols even where the study used another organism, and not in the table's order.

Column: 12931_2024_2924_MOESM1_ESM.docx-0-Gene
Genes (17): CCND1, CDH1, EPCAM, GAPDH, HES1, HEY1, ITGA6, KRT14, MYC, NKX2-1, NOTCH1, NOTCH2, NOTCH3, PDPN, SCGB1A1, TP63, VIM
